Gene lists read by software from the paper's tables and supplementary files (Rummagene). Names were converted to human gene symbols, whatever the organism studied; row order is not kept.

Genes (7): ACE2, CCL26, CXCL11, GUSB, CXCL10, ST6GAL1, POSTN
Column: ALL-76-906-s004.docx-1-Primer

Paper: PMC7461276
